Paper: PMC11956214
Source: Rummagene, which extracts columns of genes from supplementary tables. Genes are given as human symbols even where the study used another organism, and not in the table's order.

Column: JSP2-8-e70055-s001.xls-Table_S1-Common_name
Genes (97): CHRNB2, CYP11B2, HSD17B1, SLC6A2, EBP, HTR7, CYP19A1, TNKS2, HRH2, SLC6A3, DRD4, CHRNG, HTR1A, EPHX2, TRPV1, PTAFR, CHRM3, ROCK2, CCL2, CHKA, MYLK, CNR1, BACE1, SIGMAR1, HTR2B, PRKX, GRM5, CHRNA3, MAOB, CCR1, MAOA, KDM1A, CCR5, CHRM4, EPHX1, FDFT1, CNR2, PRKCE, SLC18A3, DPP9, PKN2, OPRL1, NISCH, KCNH2, DRD3, F11, RPS6KA5, OPRD1, SI, TAAR1, CHRM2, HDAC4, HSD11B1, CYP2C19, NAMPT, MCHR1, CHRM1, TBXAS1, CHRNA4, DRD2, NR1H3, OPRK1, MC3R, MC1R, SLC6A4, OPRM1, NR1H2, TERT, HRH3, HTR2A, CHRNA1, TACR1, FAAH, MPO, RBP4, CCR2, CHRNA2, KCNA5, HDAC1, PNMT, TLR9, DRD5, MGAM, CTSD, CHRNB1, CXCR4, P2RX7, SLC18A2, NPEPPS, HTR3A, PKN1, ROCK1, CHRNA7, CHRNB4, MC5R, CHRND, CCR3

Column: JSP2-8-e70055-s001.xls-Table_S2_Cell_Age-Gene_symbol
Genes (865): SLC16A7, CD40LG, UBE3A, HMGB2, NCAPG2, LIMK1, RNASEH2B, KAT5, BUB1B, PRMT1, NUTF2, RARB, MARCHF5, JAK2, FOXP3, DEK, ABI3, MCU, HDAC1, PEX19, IKBKG, TOP3A, PAK4, SRSF2, PSMA2, NFE2L2, ZEB1, BIN1, TLR2, MTDH, ARID3A, HDAC4, IGFBP7, CCL2, TTK, EWSR1, BAZ1A, MDC1, MCM3AP, FGFR1, MCM7, WIF1, GGCT, TRPM8, HEPACAM, TERF2, HIVEP1, METTL14, CCN6, FLT1, NFKB2, PARP1, ELAVL1, FBXO4, KDM6B, ENG, MAPKAPK5, HTRA1, NADK, GNG11, DHRS2, WEE1, PRKCH, PAX8, HYOU1, MCAM, MDH1, ITGB3, CHUK, ULK3, GMPS, NTN4, SMARCA4, NCAPH2, PINK1, BCLAF1, ANAPC1, SAMHD1, OGT, SIRT3, USP28, UBE2V2, RECK, SPOP, MST1, PINX1, HNRNPD, ORAI1, HSPB1, PRKDC, PATZ1, ASXL2, HSPA9, AKT1S1, MAD1L1, CDC6, CAPNS1, SMG1, SMAD6, BMI1, CDK4, RAF1, ESPL1, RRAD, SYT1, BIRC5, PEA15, SERPINB2, IFI16, SMC1A, SELENOH, ATG10, SENP7, HNRNPA1, TWIST2, NF1, CNOT6L, BRAF, CDC45, MYBBP1A, KIF20A, HOXA9, SGK1, CKB, FXR1, ENTPD7, PDIK1L, ELOA, RASSF5, GKN1, CBX7, INPP4B, TXN, BCL3, CUL4B, ATG4D, NOX1, NOTCH3, IL24, PPARGC1A, FOXD1, MAP2K2, FNTB, ME1, MAP3K5, TXNIP, TEAD4, NOX4, CEBPB, XPC, LIN54, ARID1A, GADD45G, IRF1, SOX4, ARRB1, EP300, STN1, HSPA2, HMGB1, ME2, SUZ12, BNIP3L, ADCK5, LAMP2, RAD21, FDPS, ZDHHC3, FOXQ1, NUAK2, CYP26A1, GMNN, RECQL4, KDR, CDC25A, SIRT7, MOB3A, FBXO31, KL, DICER1, FERMT2, RNASEH2A, WNT7B, SPARC, TOP1, TIGAR, JPT1, FOXA1, ETV6, IL1R1, KDM1A, HDAC3, SOD2, MKRN1, P3H1, HDAC7, DUSP1, NQO1, GATA4, PYGL, IRAK4, EIF4EBP1, MIF, KDM2B, RANBP9, PIK3C2A, SRF, SOCS1, LPAR1, FGFR3, MITF, PURB, MMP9, UBTD1, RBX1, CAV1, ARF1, ZCCHC10, CBX8, EGR2, SORBS2, PRKD2, ZNF148, ACLY, UBE2I, PDCD10, RAP1GAP, ATR, HMGCR, BLK, BRD7, RACGAP1, CD28, PCGF2, FOS, SIRT6, DKC1, RRP8, PON1, TERT, GRSF1, TP53I3, ATRX, TBX3, CXCR2, ALOX15B, KIF2C, SAT2, ABCC6, MCRS1, CSNK2A1, CAVIN1, AR, ITPR1, NPM1, PTTG1, NHEJ1, SLC5A2, KDM4C, SIN3B, TGFBR2, PML, YY1, LATS1, MNX1, ENO1, TIMELESS, DDB1, HSF1, KLF4, PHB2, PPIB, KEAP1, SIRT1, KCNJ12, CRISPLD2, NEK4, CHEK1, XPO1, ERRFI1, PIR, MSN, POU3F1, DUSP21, NF2, ING1, YBX1, RUVBL2, BLVRA, GRPR, EIF2AK3, EZH2, SOX5, ING5, THRB, AGO2, MAPK1, SPAG9, RAPGEF4, KRT19, CDK18, ABCB1, RACK1, XIAP, PTPN1, ACKR1, EPAS1, CDK5R1, WT1, LRRK2, NOTCH1, MORC3, SETD1A, EGFR, HAUS4, ASPH, ITPKB, USP1, AKT3, EHMT2, KDM5B, RRM1, MARCKS, SIRT2, SUMO3, PLA2G2A, SMAD1, AKR1B1, MATK, ATF6, FERMT1, GEMIN2, SRC, FANCD2, MAPK14, NOLC1, TRRAP, PIK3CA, CLPP, HSPA5, SMARCA2, TGFBR1, CHAF1B, TFDP1, TGFB2, TP53, NLK, CDKN2AIP, DEPTOR, KNDC1, CLU, ZMPSTE24, TBK1, AKAP4, MTHFD2, LIMA1, MAP2K6, CREG1, PPP1R13B, ZMYND11, ETS2, SMARCD1, UBE2V1, LGALS3, WIPI1, GLI1, INCENP, HMGA2, FGF21, ERVW-1, GJA1, MYD88, ATF3, STAT3, PLK1, DNMT3B, RAD23B, TFG, MYC, CUX1, OPA1, IRF7, LIN9, PES1, TLR4, NEDD4, ILK, MRTFA, PITX1, HELLS, TBPL1, WWP1, MAP2K7, BCL11B, NR1H2, DMTF1, NEK2, G6PD, ITPR2, EPOR, MAGOHB, JUNB, BRD4, TP53BP2, WRN, MAST1, LAYN, RELA, MEF2A, RRAS2, BCL6, VEGFA, HSP90AA1, TLR10, ALDH2, MEN1, BRIP1, ATF7IP, PDGFB, TACC3, TGFB1I1, ETS1, IL6, DGCR8, NSUN2, OGG1, HIPK2, FOXO4, RAD51C, DPY30, NR2E1, PBRM1, CCND3, DIDO1, CYB5R3, NANOG, NEK1, OXTR, ECT2, TPR, EPHA3, AGR2, SIX6, PTK2, STK40, MEOX1, SPHK1, CCNB1, S100A6, CLSPN, EPHA5, TYMS, HDAC2, RBPJ, PPP2R5A, SLC13A3, IRF5, ALKBH3, DYRK1A, SDC1, CTNNB1, SUV39H1, CTH, SPI1, BCL2, NRAS, TP63, MAEL, WSB1, DNMT1, CD34, CDKN1B, CDK2AP1, ARID1B, HNRNPA3, NRF1, CPEB1, SYT7, DIRAS3, PDZD2, SMC2, AKTIP, DHCR24, MOS, ATG5, MAP2K1, SLC31A2, ACER2, RPS9, MXD4, RRM2, CARM1, VCAN, TPX2, PPP2R1A, DTL, CDK2, KCNA1, HAS1, MCL1, ATXN10, ATRAID, PRPF19, SYK, TAGLN, ATP6V0A2, CKAP2, RUNX1, BTG1, RASSF4, NBR1, TLR8, CCN2, BTG2, BMP4, RELB, TPP1, CTSB, STAG2, TWIST1, FSCN1, GRK4, SIAH1, SIX1, MED12, ATP6V0C, AKT1, TMEM9B, CBS, GAPDH, MAVS, RTN4, TLR3, CDKN1A, AURKA, LBR, BECN1, CSNK1A1, ATM, JUN, GDF15, SUPT5H, PPM1D, TRIM28, PDCD4, MDK, PTGS2, PROX1, BCL2L2, SRSF3, SLC25A5, TP53INP1, PRMT6, PRKAA2, GRIK2, NAMPT, TNFSF15, PELP1, MAPK12, CALR, FOXP1, AURKB, YWHAB, MYLK, RBP1, SP1, FIS1, PDPK1, DNMT3A, MAP3K14, RBP2, RASSF1, MYCN, SKP2, HOPX, BTG3, COX5B, MEIS2, HBP1, RRM2B, DPP4, STAT5B, SREBF1, CDKN2A, PTPN6, RPS6KB1, SUMO2, CARF, SPIN1, MDM2, IRF3, CASP2, GRN, CDH1, CCNA2, EGLN1, ERBB2, NIPA2, NEK6, ABI3BP, PTEN, EIF2AK2, UBE2N, HRAS, PHGDH, CDC7, ILF3, CDKN2B, CTSD, CXCL1, POU5F1, PSMD14, CTNNAL1, LMNA, SOX1, DOT1L, CYBB, E2F7, ESRRB, ZFP36, HK3, PI4KB, TGFBI, MAP2K3, KSR2, NACC1, DHX9, DLC1, HMGB3, ITPR3, ALDOA, KIFC1, ERCC1, APEX1, FASN, FOXM1, TYK2, TRA2B, ARG2, NEK9, FBXW11, PARK7, MMP7, MAD2L1, MYBL2, SMAD2, RB1, MECP2, ATG12, MDP1, XAF1, VENTX, P2RY14, CENPA, DUSP6, NUDT5, RBM39, SENP1, TRPM7, DUSP16, LCN2, FBXO5, PHB1, ORC1, CDK6, DAO, ATG7, ASF1A, HJURP, LY6D, PRKN, ZNF217, ITGB4, DDAH2, EHF, HSPA1A, PRKD1, CLCA2, TSC22D1, LMNB1, ITPK1, MET, EIF4G2, MAPK9, GSK3A, SALL1, UHRF1, IMMT, NUAK1, MRTFB, E2F1, BAP1, HIF1A, POT1, CIT, ING2, NDST2, NDRG1, MAP4K1, PPM1B, IGFBP1, SFN, STK4, SIK1, OTX2, ITSN2, STAT1, AXL, IL1A, TRDMT1, KIF11, PRKCD, ID1, FOXO1, RBL1, PGR, LATS2, MAF, CDCA2, CEBPG, STK32C, HIRA, E2F3, ANLN, LEO1, SELENBP1, PSMB5, PLA2R1, PAPSS2, NRSN2, CHD5, BHLHE40, PIK3R5, SMARCB1, YAP1, FGFR2, BRCA1, PRODH, HNRNPC, SMAD5, ENDOG, FBXO22, RNASEL, ZNF207, HNRNPAB, ASAH1, DDB2, ARID4B, RPTOR, IFNG, BCL2L1, VDR, HS2ST1, TBX2, NFKBIA, MAGEA2, UTP6, AAK1, YEATS4, LIN52, PNPT1, RAN, CBX5, GSK3B, HMGA1, SMAD3, GTSE1, IGFBP3, LOXL2, PIM1, AGT, CIP2A, TEAD1, EID3, RCC1, PMVK, ANXA5, BMS1, PPARG, BAG3, ROMO1, LOX, NINJ1, NLRX1, RBM38, AHR, MAP3K7, SFRP1, DUSP3, HSP90AB1, STAT5A, RPL11, LPAR3, TNFSF13, YPEL3, ZMAT3, NBN, GNMT, SSX2, IL1RN, WNT16, MINK1, STIM1, PAK2, MAP3K6, MUC4, CDKN1C, CPT1C, SERPINE1, CD82, IGFBP5, ESR1, SOD1, STAT6, SMURF2, PDCD11, PSMB1, RPS14, CNOT6, CDK1, CDCA4, SLC52A1, WNT2, PLD2, UBE2C, MVK, ARPC1B, RBL2, TOM1, SOX2, TP53BP1, FOXO3, FASTK, CEACAM1, GPC3, CHEK2, ATG16L1, KDM4A, MVP, WNT5A, YWHAZ, MUS81, FXN, MT1G, PIN1, EEF1E1, ZFX, STUB1, RHOA, MME, MORF4L1, BUB1, BMPR2, PSMA5, MTOR, RBBP4, CCND1, PEBP1, SNAI1, TOPBP1, SRSF1, GRK6, DDIT4, EIF4E, CDK5

Column: JSP2-8-e70055-s001.xls-Table_S4_common-9_common_elements_in_Cell_Age_GSE124272_and_Nicotine; JSP2-8-e70055-s001.xls-Table_S5-Tag
Genes (9): NAMPT, CTSD, HDAC4, KDM1A, MYLK, CCL2, HDAC1, NR1H2, TERT

Column: JSP2-8-e70055-s001.xls-Table_S7_KEGG-geneID
Genes (8): MYLK, TERT, HDAC1, NAMPT, CCL2, CTSD, KDM1A, NR1H2
